Source: Rummagene, which extracts columns of genes from supplementary tables. Genes are given as human symbols even where the study used another organism, and not in the table's order.

Genes (7): ATG7, GOLPH3, TCEAL1, PTCH1, SMAD2, TUSC3, BCL2L11
Column: cdr-2-1.nxml--Target_s
Caption: the anticancer activity of temozolomide against GBM cells[71]. Temozolomide-resistant GBM cells also exhibited increased miR-**10**  Oncomirs with effects on the anticancer activity of temozolomidePTCH1-ATG7Bax/Bcl2p21BaxTUSC3BIMp53GOLPH3ING-4SMAD2

Paper: PMC9019174
